Source: Rummagene, which extracts columns of genes from supplementary tables. Genes are given as human symbols even where the study used another organism, and not in the table's order.

Genes (5): GRIN2B, GRIA1, GRIN1, GRIA2, GRIN2A
Column: 41398_2023_Article_2366.nxml--Unnamed_0
Caption: animals 24 h after stress. We observed no differences in the total homogenate (Table **1**)  Protein expression and phosphorylation of AMPA and NMDA receptor subunits in PFC homogenatesGluN1GluN2AGluN2BGluN2A/GluN2BGluA1pSer831-GluA1pSer845-GluA1GluA2pSer880-GluA2

Paper: PMC9938874
